Gene lists read by software from the paper's tables and supplementary files (Rummagene). Names were converted to human gene symbols, whatever the organism studied; row order is not kept.

Genes (8): CD40LG, CD70, FOXP3, IRF1, IRF2, OASL, PAX5, STAT4
Column: 13075_2022_Article_2741.nxml--Gene
Caption: were described in our previous study. The sequences of primers are presented in Table **2**  PCR primer sequencesOASLTet1IRF1IRF2PAX5FOXP3STAT4CD40LCD70

Paper: PMC8857842
